Paper: PMC8195897
Gene lists read by software from the paper's tables and supplementary files (Rummagene). Names were converted to human gene symbols, whatever the organism studied; row order is not kept.

Column: 508_2021_Article_1832.nxml--Control
Caption: and Hata introduced the arsenic-based drug salvarsan, the first effective treatment for syphilis in **1**  Sex and age of the syphilitic and control skullsC1C2C3C4C5C6C7C8C9C10Mean age (years)
Genes (8): C7 C6 C12orf57 C2 C9 C4A C3 C5
